Paper: PMC11829041
Gene lists read by software from the paper's tables and supplementary files (Rummagene). Names were converted to human gene symbols, whatever the organism studied; row order is not kept.

Column: 41598_2025_Article_87854.nxml-Table_1-Gene
Genes (22): ANXA1, CARD8, CASP1, CASP3, CASP4, CASP6, CXCL8, GBP1, GZMA, IFI16, IRF9, MALT1, MST1, PTEN, PYCARD, STAT3, TLR2, TLR3, TRAF3, TXNIP, VEGFA, ZNF532

Column: 41598_2025_87854_MOESM3_ESM.xlsx-Sheet1-Supplementary_Table_S1_Pyroptosis-related_genes_from_Genecards_databases
Genes (171): ABL1, ADORA1, ADORA2A, ADORA2B, ADORA3, AGER, AIM2, ANXA1, APIP, APOE, ATG5, ATP6AP1, BRD4, BSG, CAMP, CARD8, CASP1, CASP3, CASP4, CASP5, CASP6, CASP7, CASP8, CD274, CDK9, CEBPB, CEP55, CHRFAM7A, CITED2, CPTP, CRTAC1, CTSG, CTSV, CXCL8, DDX3X, DHX9, DPP8, DPP9, DRD2, EEF2K, ELANE, ELAVL1, EPHA2, ETS1, FAT1, FGF21, FGF5, FMR1, FNDC4, FNDC5, FOXO3, FOXP3, FPR2, GBP1, GBP5, GJA1, GSDMA, GSDMB, GSDMC, GSDMD, GSDME, GSK3B, GZMA, GZMB, HDAC6, HMGB1, HTRA1, ICAM1, IFI16, IKBKE, IKZF1, IL17A, IL18, IL1B, IL32, IL37, IRF3, IRF9, KIF23, MALT1, MAP3K20, MAP3K7, MAPK14, MEFV, METTL14, METTL3, MLKL, MMP1, MPEG1, MRE11, MST1, NAIP, NDUFA13, NEK7, NFE2L2, NFKB1, NLRC4, NLRP1, NLRP3, NLRP6, NLRP9, NLRX1, NR1H2, OSM, P2RX7, PAK2, PARP1, PCSK9, PECAM1, PGF, PIF1, PKM, PPARG, PRDM1, PRF1, PRKN, PRMT5, PTEN, PTGS2, PTPN11, PTX3, PYCARD, S100A12, SDHB, SESN2, SETD7, SEZ6L2, SIGLEC15, SIRT1, SLC16A4, SLC30A7, SMIM1, SNIP1, SQSTM1, STAT2, STAT3, STING1, STK4, SYVN1, TET2, TFAM, TFG, TLR2, TLR3, TNF, TP53, TP63, TRAF3, TRAF6, TREM1, TREM2, TRIM21, TRIM24, TRIM25, TRIM31, TSLP, TXNIP, UBR2, UCP1, ULK1, USF2, USP25, USP8, UTS2, VDR, VEGFA, VTN, YTHDF2, ZBP1, ZDHHC1, ZNF532

Column: 41598_2025_87854_MOESM4_ESM.xlsx-Sheet1-Supplementary_Table_S2_Diferentially_expressed_genes_of_GSE30529
Genes (1392): A2M, AAMDC, ABCC1, ABCC3, ABCD1, ABCG2, ABI1, ACACB, ACBD4, ACKR1, ACKR4, ACOT11, ACOT9, ACSBG2, ACSL4, ACSL5, ACTB, ACTL6A, ACTMAP, ACTN1, ACTR1A, ACTR2, ACTR3, ADAM10, ADAM30, ADAMTS5, ADAMTSL3, ADCY7, ADCY8, ADGRD2, ADGRG6, ADM2, ADRB2, AEBP1, AFP, AGPAT3, AGPS, AGR2, AGXT, AHNAK2, AHR, AIDA, AKAP12, AKAP3, AKR1B1, ALDH18A1, ALDH1A2, ALDH1A3, ALG9, ALLC, ALOX15B, ALOX5, ALOX5AP, ALS2CL, AMIGO2, AMMECR1, AMN, AMPH, AMT, ANAPC15, ANKRD36B, ANOS1, ANXA1, ANXA2, ANXA3, ANXA4, ANXA5, AOC1, AP1S2, AP2M1, APLP1, APMAP, APOBEC3B, APOC3, APOD, APOH, APOL1, APOLD1, ARC, ARCN1, AREL1, ARHGAP25, ARHGAP29, ARHGDIB, ARHGEF40, ARHGEF6, ARID3B, ARL4C, ARL6IP5, ARPC1B, ARPC2, ARPC3, ARPC5, ARR3, ARSF, ARSJ, ASB9, ASCC3, ASGR2, ASNS, ATAT1, ATF7, ATIC, ATM, ATOX1, ATP1B2, ATP2B4, ATP2C2, ATP5MC1, ATXN1, ATXN7L1, AVP, AVPI1, AXL, B2M, B4GALT5, BAG5, BAIAP2, BAZ1A, BCAM, BCKDHA, BCL10, BCL2A1, BCLAF1, BCR, BDKRB1, BDKRB2, BEST1, BEST2, BHLHE41, BIRC3, BLNK, BMP3, BMPR1B, BPTF, BPY2, BRD7, BRME1, BST2, BTN3A2, BTN3A3, BTNL2, BTNL8, BUB3, C11orf16, C11orf71, C1GALT1, C1GALT1C1, C1QA, C1QB, C1QTNF3, C1R, C1RL, C1S, C1orf105, C1orf216, C2CD2, C2orf72, C3, C3AR1, C3orf18, C5orf22, C6orf15, C7, CA9, CACNB4, CALCOCO2, CALML3, CAP1, CAP2, CAPG, CAPN6, CAPZA1, CARD8, CARMIL1, CASP1, CASP3, CASP4, CASP6, CASP8AP2, CASQ2, CAST, CATSPERZ, CAV1, CBX2, CBX8, CCDC186, CCL19, CCL2, CCL20, CCL5, CCNB1, CCND2, CCR2, CCR7, CCT5, CD14, CD163, CD1C, CD1D, CD2, CD320, CD36, CD3D, CD44, CD47, CD48, CD52, CD53, CD63, CD69, CD74, CD81, CD83, CD9, CDA, CDC123, CDC20, CDC25B, CDC7, CDCP1, CDH11, CDH18, CDH6, CDHR5, CDK18, CDKL2, CDKN1B, CDX2, CEL, CELF2, CELF3, CEMIP2, CEP83, CES3, CFAP410, CFB, CFH, CGA, CGGBP1, CHI3L2, CHN1, CHRM5, CHST15, CHST8, CIDEB, CISD1, CKAP2, CKAP4, CKLF, CKS1B, CLCA1, CLDN6, CLDN8, CLEC10A, CLEC2B, CLEC4A, CLEC7A, CLIC2, CLNS1A, CLPTM1, CLTB, CLU, CMC2, CNNM2, CNOT8, COL15A1, COL1A2, COL21A1, COL3A1, COL4A1, COL4A2, COL5A2, COL6A3, COMP, COPZ2, CORO1A, CORO1C, COX7A1, CPA3, CPNE1, CPVL, CRAT, CRELD2, CRIP1, CRISPLD2, CRLF3, CRMP1, CRYBB3, CSF1R, CSF2RB, CSGALNACT1, CST6, CSTA, CSTB, CSTF3, CTDSP1, CTF1, CTSD, CTSK, CTSS, CX3CR1, CXADR, CXCL1, CXCL12, CXCL6, CXCL8, CXCL9, CXCR4, CYB5R4, CYFIP1, CYFIP2, CYP11B2, CYP1B1, CYP27A1, CYP27B1, CYP2A13, CYP3A4, CYP3A7-CYP3A51P, CYP46A1, CYP4F12, CYTIP, DACT1, DARS2, DCK, DCLK1, DCN, DCTD, DCXR, DDIT3, DDN, DDOST, DDX25, DDX6, DDX60, DECR2, DEFB1, DENND1C, DENND2B, DERL1, DFFB, DHCR24, DHRS3, DHRS9, DIP2C, DIRAS2, DKK3, DKKL1, DLEC1, DLGAP2, DLST, DMTN, DNAJC10, DNAJC9, DNMT1, DNMT3L, DOCK2, DOK5, DPY19L1, DPYSL2, DRAM1, DSCAM, DSE, DTL, DUS1L, DUSP12, DUSP26, DUSP9, DXO, DYNC1H1, DYRK2, EAPP, ECT2, EDNRB, EFCC1, EFEMP1, EFHC1, EFHD1, EFNA2, EFNA4, EFNB2, EGF, EHD4, EIF3B, EIF3D, EIF4A3, EIF4H, ELF1, ELK1, ELK3, ELL2, EMD, EML1, ENAH, ENC1, ENO3, ENTPD5, EOGT, EPB41L2, EPN1, EPN3, ERAL1, ERF, ERVMER34-1, ESM1, ESPL1, ESYT1, ETNPPL, ETV4, EVI2A, EVI2B, EVL, EVX1, EXOSC8, EZH2, F11, F2, FABP5, FAIM, FAM110B, FAM110D, FAM153A, FAM184A, FAM50A, FANCF, FANCL, FAS, FBLN5, FBN1, FBXO5, FCER1A, FCER1G, FCGR2A, FCGR2B, FCGR3B, FCHSD2, FCN1, FEV, FGF9, FGL2, FHL1, FHL2, FILIP1L, FJX1, FKBP11, FKBP5, FKBP8, FLII, FLNA, FLRT3, FMO3, FMO5, FN1, FNBP1, FNBP4, FNTA, FOLR3, FOSB, FOXH1, FOXO4, FRMD1, FRZB, FSTL1, FTCD, FURIN, FUT3, FUZ, FXR2, FZD1, FZD2, FZD6, FZD7, G0S2, G6PC1, GAB2, GABRB1, GABRP, GAD1, GADD45B, GADD45G, GAL3ST1, GALNT1, GALNT2, GALNT7, GALT, GBP1, GBP2, GCAT, GCNT3, GDI2, GGNBP2, GGTLC2, GHR, GIMAP4, GINS1, GIPC1, GJB4, GJD2, GLI1, GLI3, GLIPR1, GMDS, GMFG, GML, GNA12, GNA13, GNAI3, GNAO1, GNB1, GNG4, GNG7, GOLGA3, GOLIM4, GORASP2, GP2, GPC4, GPC5, GPNMB, GPR12, GPR162, GPR18, GPR183, GPR3, GPR52, GPR65, GPT, GPX1, GPX7, GRAMD1B, GREB1L, GRIN2A, GRIP2, GRPEL1, GSPT2, GSTM1, GSTM2, GTF2E1, GTF2E2, GTF3C1, GTF3C3, GUCA2A, GUCY1A1, GUCY1B1, GUF1, GYG1, GZMA, GZMK, H2BC5, HAAO, HABP2, HACD1, HAPLN2, HARS2, HCAR3, HCK, HCLS1, HDAC7, HDAC9, HEATR1, HELLS, HEXB, HEY1, HIF3A, HIGD1B, HIKESHI, HLA-A, HLA-B, HLA-C, HLA-DMA, HLA-DMB, HLA-DPA1, HLA-DPB1, HLA-DQA1, HLA-DRA, HLA-E, HLA-F, HLA-G, HMG20A, HMGB3, HMX1, HNRNPAB, HOOK2, HOPX, HOXA1, HOXB13, HOXC8, HPGDS, HPSE2, HRG, HRH1, HROB, HS3ST1, HSD11B2, HSD17B1, HSD17B14, HSF4, HSP90AB1, HSPA5, HSPB6, HTATIP2, HTR1B, HTR2B, HTR5A, HYAL1, IDO1, IER5, IFI16, IFI35, IFI44, IFI44L, IFIT5, IFITM2, IFITM3, IFNGR1, IFT52, IGFALS, IGFBP1, IGFBP6, IGSF6, IL10RA, IL10RB, IL15, IL33, IL7, IL7R, ILF2, IMPDH2, INHA, INHBA, INO80B, INPP1, INPP5J, INS, INTS8, INTS9, IP6K2, IPO13, IQCC, IQGAP1, IQSEC2, IRF1, IRF2, IRF8, IRF9, ISG20, ITGA2, ITGA4, ITGAM, ITGAV, ITGB2, ITIH2, ITM2C, ITPKC, IVD, IVL, JAK1, JCHAIN, JPT1, KARS1, KBTBD4, KCNA2, KCNJ8, KCNK10, KCNMB2, KCNN2, KCNS1, KCTD12, KCTD13, KCTD5, KDELR2, KDELR3, KHDRBS2, KIF11, KIF20A, KIF2A, KIR2DL2, KIR2DL5A, KIR2DS5, KLC1, KLF9, KLHL21, KLK1, KLK11, KLKB1, KLRB1, KMT5B, KNG1, KPNA2, KRT19, KRT7, KRT8, KYAT1, LAMA3, LAMA5, LAMB1, LAMC1, LAMC2, LAMP3, LAPTM4A, LAPTM4B, LAPTM5, LASP1, LBH, LBP, LCK, LCN1, LCP2, LDLRAD4, LGALS13, LGALS3BP, LGSN, LHFPL6, LHPP, LIM2, LIMA1, LIN7A, LMCD1, LMNB2, LMO1, LMO2, LONRF3, LOXL1, LPAR1, LPAR6, LPCAT1, LPGAT1, LPL, LPXN, LRIG1, LRPAP1, LRRC42, LSM3, LTB, LTB4R2, LTF, LTK, LUM, LY75, LY86, LY96, LYN, LYPD1, LYZ, M6PR, MACF1, MACROD1, MAD2L1, MAFB, MALT1, MAN1B1, MANSC1, MAP1B, MAP2K4, MAP3K19, MAP3K7CL, MAP4K4, MAP7D3, MAPK8, MAPK8IP2, MAPKAPK3, MAPKAPK5, MAPRE1, MAPRE3, MARCKS, MARCKSL1, MAST4, MAT1A, MBD4, MCAM, MCM3, MCM6, MCUB, MCUR1, ME1, MEAF6, MED17, MEF2C, MEF2D, MEIS1, MELK, METTL1, METTL4, MEX3C, MFAP1, MGAT2, MGAT4B, MGP, MICAL1, MICAL2, MICALL2, MICB, MID1, MINK1, MISP, MLX, MLXIPL, MMD, MMP24OS, MMP7, MMUT, MNDA, MNS1, MOSPD3, MOXD1, MPC1, MPHOSPH8, MPZL2, MRC1, MRM1, MRPL46, MS4A4A, MS4A6A, MSH2, MSL1, MSN, MST1, MTCL1, MTHFD2, MTREX, MTX1, MX1, MXI1, MYBL1, MYBPC3, MYC, MYD88, MYDGF, MYL10, MYL11, MYL12A, MYL12B, MYLIP, MYO1D, MYOF, MYOG, MYOZ1, NAA15, NAP1L1, NCF2, NCK1, NCOA3, NDC80, NDN, NDOR1, NDUFA3, NECAB2, NECAB3, NECAP2, NELL1, NENF, NEU1, NFE2L3, NFKBIE, NGF, NHERF4, NHLH1, NIBAN1, NID2, NINJ2, NIP7, NIPSNAP1, NLGN4X, NMI, NNAT, NOP2, NPC2, NPEPL1, NPFFR1, NR0B2, NR1D2, NR1I3, NR2F2, NR3C1, NR4A3, NRBF2, NRP1, NSG2, NSMAF, NT5DC2, NT5E, NT5M, NUCLEOLIN, NUP155, NUP37, NUP85, NUP93, NXN, NXPH3, OAS1, OBI1, OCEL1, ODF1, OGFRL1, ONECUT2, OPCML, OR1D2, OXR1, P2RX4, P2RY13, P2RY14, P4HB, PACSIN3, PADI3, PAK4, PALB2, PALLD, PALM, PANX1, PAPSS1, PARP8, PAXIP1, PCDH9, PCDHA10, PCGF1, PCLAF, PCSK5, PDE11A, PDE1B, PDGFD, PDIA3, PDIA4, PDIA6, PDK2, PDLIM1, PEAK1, PF4V1, PFKP, PFN1, PGD, PGLYRP4, PGPEP1, PHACTR2, PHYHIP, PIAS1, PIBF1, PIEZO1, PIP4K2A, PITPNC1, PJA1, PLA2G4A, PLAAT4, PLAC8, PLBD1, PLCB4, PLCH2, PLEKHA1, PLEKHA6, PLEKHO1, PLK2, PLP2, PLPP2, PLSCR1, PLTP, PMF1, PNMA3, PNMA8A, PNPLA2, PNPLA6, POGLUT2, POLE3, POLR2C, PON2, PON3, POSTN, POU3F1, PPDPF, PPFIBP1, PPIB, PPIC, PPIP5K1, PPL, PPP1R12A, PPP1R14D, PPP1R3C, PPP1R9A, PPP2R1B, PPP2R3C, PPT1, PRB4, PRC1, PRCC, PRKCB, PRKD2, PRKD3, PRKRA, PRKX, PRL, PROC, PROCR, PROM1, PROZ, PRR5L, PRRC1, PRRC2A, PRRG2, PRRX2, PRSS2, PRSS23, PRSS3, PSD3, PSMA4, PSMB10, PSMB8, PSMB9, PSTPIP2, PTEN, PTGER3, PTP4A2, PTPRC, PTPRE, PUDP, PUS7, PVALB, PXDN, PXMP2, PXMP4, PYCARD, PYGL, QPCT, QRICH1, QSOX1, QTRT2, R3HDM4, RAB11FIP3, RAB27A, RAB31, RAB38, RAB3A, RAB3GAP1, RAB3IL1, RAB5B, RAB5C, RAC2, RAD51AP1, RAI2, RALY, RALYL, RAN, RAP1GAP, RAP2B, RAPGEF6, RARRES1, RASSF2, RASSF8, RBBP4, RBKS, RBM12, RBMS1, RBP4, RCN1, RECQL, REG1A, RENBP, RESF1, RFTN1, RGS10, RGS6, RGS7, RHOA, RIGI, RIMS1, RIPOR2, RITA1, RLBP1, RNASE6, RNASET2, RND1, RND3, RNF208, RNF34, RNPEP, ROM1, RPA1, RPA2, RPA3, RPAP3, RPRD2, RPS3, RPS6KA2, RPS6KA3, RPS6KC1, RRM2, RRN3, RTN1, RTN3, RTP4, RUBCNL, RWDD2A, RXRA, S100A4, SACS, SAE1, SAMD4B, SAMHD1, SAMSN1, SART3, SAYSD1, SBSPON, SCAMP2, SCARF1, SCGB1D2, SCNN1D, SCRN1, SCUBE3, SDC3, SEC11A, SEC24C, SEL1L3, SELENOT, SELL, SEMA6C, SEPTIN8, SERPINA3, SERPINA4, SERPINA6, SERPINB9, SERPINE2, SERPINF1, SERPINF2, SERPING1, SERPINH1, SETBP1, SETD5, SETX, SFRP1, SFXN1, SGK2, SH2B3, SH3BGR, SH3BP1, SHARPIN, SHPK, SHTN1, SIAH1, SINHCAF, SIRT2, SIRT4, SLA, SLAMF1, SLAMF8, SLC12A5, SLC12A6, SLC16A7, SLC1A6, SLC24A3, SLC26A1, SLC26A2, SLC27A3, SLC28A1, SLC28A2, SLC2A10, SLC2A4RG, SLC35F2, SLC35G2, SLC39A4, SLC43A1, SLC46A3, SLC4A1, SLCO3A1, SLFN12, SLPI, SMAD1, SMAP1, SMARCA5, SMARCD3, SMARCE1, SMC6, SMCHD1, SMCP, SNAPC2, SNF8, SNTA1, SNW1, SOCS7, SOD3, SOX15, SOX4, SP140L, SPACA9, SPAG1, SPARC, SPATA2L, SPATS2, SPDL1, SPHK2, SPN, SPOP, SPOUT1, SPP1, SPRY1, SPTBN4, SRGN, SRP54, SRPX, SRSF4, SSBP3, SSH1, SSPN, SSR1, SST, SSTR2, SSTR4, SSX3, STAB1, STAB2, STARD8, STAT1, STAT3, STC2, STIMATE, STK10, STK39, STMN1, STRA6, STT3A, STUM, SULF1, SULT2B1, SUPT16H, SYK, SYNC, SYT11, SYT17, SYT2, TAC1, TACR2, TAF15, TAF1A, TANK, TAP1, TASOR, TASOR2, TASP1, TBCB, TBL1XR1, TCEAL2, TCF15, TDO2, TES, TET3, TEX11, TEX261, TFAP4, TFPI2, TG, TGFBI, TGIF1, THBS2, THEM6, THEMIS2, THY1, THYN1, TIMM10, TIMP1, TINF2, TKT, TLCD3A, TLR1, TLR2, TLR3, TLR7, TM6SF2, TM9SF2, TMCC1, TMEM123, TMEM185B, TMEM209, TMEM223, TMEM243, TMEM248, TMEM45A, TMEM50A, TMLHE, TMPRSS4, TMSB10, TMSB4X, TNC, TNFAIP2, TNFAIP6, TNFAIP8, TNFRSF11B, TNFRSF17, TNFRSF1B, TNFSF10, TNFSF8, TNIK, TNK1, TOMM40, TOP2B, TP53BP2, TPBG, TPM1, TPM4, TPPP, TPPP3, TPSD1, TRAF3, TRAF5, TRAM1, TRAM2, TREH, TRIL, TRIM16, TRIM22, TRIM38, TRIM5, TRIP12, TSC22D4, TSKU, TSPAN1, TSPAN13, TTBK2, TTF2, TUBA1A, TUBA1B, TUBA1C, TUBB, TUBB4A, TUSC3, TXLNA, TXNDC15, TXNIP, TYROBP, TYRP1, TZMP1, U2AF1, UBE2J1, UBE2L6, UFD1, UGCG, UMOD, UPF3B, UPP1, UQCRQ, USP2, VAMP2, VAV1, VCAM1, VCAN, VEGFA, VIM, VIPAS39, VLDLR, VOPP1, VRTN, VSIG4, VTCN1, VWA5A, VWF, WASF2, WDR19, WFDC2, WIPF1, WNT10B, WNT11, WNT5A, XBP1, XPNPEP1, XRCC5, XYLT1, YEATS2, YWHAH, ZBTB1, ZBTB7B, ZCCHC10, ZCCHC24, ZCWPW1, ZDHHC13, ZEB2, ZFYVE21, ZGPAT, ZKSCAN3, ZKSCAN7, ZMAT3, ZNF107, ZNF146, ZNF200, ZNF217, ZNF22, ZNF227, ZNF264, ZNF267, ZNF292, ZNF358, ZNF444, ZNF532, ZNF574, ZNF623, ZNF646, ZNF652, ZNF813, ZW10

Column: 41598_2025_87854_MOESM7_ESM.xlsx-Sheet1-Unnamed_1
Genes (15): CASP1, CASP3, CASP4, CXCL8, GBP1, IFI16, IRF9, PTEN, PYCARD, STAT3, TLR2, TLR3, TRAF3, TXNIP, VEGFA

Column: 41598_2025_87854_MOESM8_ESM.xlsx-Sheet_1-Supplementary_Table_S6_Intersection_genes_of_three_methods_CytoHubba_LASSO_regression_and_SVM-RFE
Genes (6): CASP3, CASP4, GBP1, PTEN, PYCARD, VEGFA

Column: 41598_2025_87854_MOESM8_ESM.xlsx-Sheet_1-Unnamed_6
Genes (5): CASP1, IRF9, TLR3, TRAF3, TXNIP
